Paper: PMC8798020
Source: Rummagene, which extracts columns of genes from supplementary tables. Genes are given as human symbols even where the study used another organism, and not in the table's order.

Column: tcr-09-02-421.nxml--C_pancreatic_cancer_tissue
Caption: 0016509, P value: 6.4E−07 was the top significantly over-represented terms. Of the KEGG analysis (**Table S6**)  KEGG analysis of 60 genes with significantly hypermethylation and hypomethylation of overlap genes between B (pericarcinous tissues) vs. C (pancreatic cancer tissue) and A (blood) vs. B (pericarcinous tissues)ENSG00000126581, ENSG00000145782ENSG00000126583, ENSG00000110092ENSG00000126583, ENSG00000180370ENSG00000088280, ENSG00000126583ENSG00000116133ENSG00000126583, ENSG00000180370, ENSG00000110092ENSG00000138029ENSG00000140905ENSG00000110092ENSG00000126583, ENSG00000104763ENSG00000110092, ENSG00000164109ENSG00000104763, ENSG00000100280ENSG00000106392ENSG00000102699ENSG00000126581ENSG00000126583ENSG00000110092, ENSG00000145782ENSG00000111196, ENSG00000135486ENSG00000175595ENSG00000104763ENSG00000168765ENSG00000153165, ENSG00000111196ENSG00000148334ENSG00000176732ENSG00000180370ENSG00000145782ENSG00000176732, ENSG00000126583ENSG00000176732, ENSG00000180370ENSG00000111196ENSG00000139163, ENSG00000004455, ENSG00000148334, ENSG00000116133, ENSG00000106392, ENSG00000104763, ENSG00000138029, ENSG00000140905ENSG00000139163ENSG00000164109ENSG00000078140ENSG00000004455ENSG00000182782ENSG00000088280
Genes (5): C2, C3, C4A, C5, C6

Column: tcr-09-02-421.nxml--Hyperlink
Genes (6): GNAS, HDAC4, KCNQ1, MAD1L1, PTPRN2, TNXB

Column: tcr-09-02-421.nxml--Input
Genes (22): AK2, ASAH1, ASAP3, ATG12, BECN1, C1GALT1, CCND1, DHCR24, ERCC4, ETNK1, GCSH, GSTM4, HADHB, HCAR2, MAD2L1, MAGOHB, PAK2, PARP4, PFN4, PRKCG, PTGES2, UBE2K
